Paper: PMC5979529
Gene lists read by software from the paper's tables and supplementary files (Rummagene). Names were converted to human gene symbols, whatever the organism studied; row order is not kept.

Column: ijms-19-01033.nxml--Gene
Caption: by qPCR (Figure 6A,B). The sequences of the specific primers used are listed in **Table 1**  Primer sets used for quantitative real time RT-PCR analysisKCNK9KCNK3CCNA1CCND1CCNE1CDK4CDKN1ACDKN1BRPL19
Genes (9): CCNA1 CCND1 CDKN1A CDKN1B KCNK9 CDK4 RPL19 CCNE1 KCNK3
